Paper: PMC6281221
Source: Rummagene, which extracts columns of genes from supplementary tables. Genes are given as human symbols even where the study used another organism, and not in the table's order.

Column: pone.0207771.s010.xlsx-string_interactions-S9_Table_Protein_interactions_obtained_from_the_STRING_database_of_the_comparisons_of_T_48_T_1
Caption: (S8 Table), and 164 protein pairs were detected in the comparison group of T_48/T_1 (**S9 Table**)  Protein interactions obtained from the STRING database of the comparisons of T_48/T_1.(XLSX)  Click here for additional data file
Genes (72): ABCE1 ACSL4 ACSM3 ACTG2 AGRN ALDH18A1 BAZ2B BIN1 CCL4 CHST3 CLCA4 CNOT4 CYCS DDX10 DHX16 DHX9 DMAP1 DNAJC10 DNAJC5 EGR3 EP300 ERO1A EXOC5 EXOC6 FCN2 FOS GCH1 GNAQ GSTM1 HNRNPU HPGDS HSPA4 INSC INVS ITIH3 LAMA1 LDB3 LEO1 LPXN LRCH1 LRP2 MAP3K8 MARK3 MITF MT-ATP6 MUC1 MUC17 MUC19 MUC2 NFKB1 NPPA NUP54 NUP58 OBSCN OGA PKD1 PNPT1 PPIA RBM25 SLC46A1 SRRM1 SRRM2 SRRT SRSF1 SRSF4 SUGP1 TAF15 TAF3 TBCEL TNNC2 TTN WBP11

Column: pone.0207771.s010.xlsx-string_interactions-Unnamed_1
Genes (61): ABCB6 ACAT1 ACSM3 ACTG2 AFF4 AGRN ANK1 APOOL ARSB BIN2 CBR1 CCL4 CLCA1 CNGB1 CNOT8 CSPG4 CYCS DDX10 DHX9 DMAP1 DNAJC10 DSPP EEF1A2 EP300 EXOC6 FOS HMOX1 HNRNPU HPGDS HPSE HSPA4 HSPA8 LDB3 LRCH3 LRP1 LRP2 MITF MUC1 MUC17 MUC19 MUC7 MYH10 NFKB1 NOP58 NUP54 PARD3 PKD1 PLCE1 PPIG RBM25 SRRM1 SRRM2 SRRT SRSF1 SRSF4 SUGP1 TBCC TCF12 TNNC2 TTN WBP11

Column: pone.0207771.s009.xlsx-string_interactions-S8_Table_Protein_interactions_obtained_from_the_STRING_database_of_the_comparisons_of_T_1_CT
Caption: the STRING database, 175 protein pairs were obtained in the comparison group of T_1/CT (**S8 Table**)  Protein interactions obtained from the STRING database of the comparisons of T_1/CT.(XLSX)  Click here for additional data file
Genes (62): ACTG2 AGO3 ARF4 BIN1 CCL4 CHST3 CREB1 CWC22 CYCS DDX10 DDX17 DHX9 DMAP1 DNAJC10 DOT1L EGLN1 EP300 EXOC5 FHL2 GRIK2 HNRNPR HPGDS HSPA4 HSPA8 INF2 LCP1 MAP3K8 MARK3 MITF MT-ATP6 MUC1 MUC19 MUC2 NR3C2 NUP54 OBSCN PER1 PKD1 PLS1 PNPT1 POLR2A PPIA PPP1CB PWP1 RBM25 RTF1 SCRIB SF3A2 SMARCA5 SREK1 SRRM1 SRRM2 SRRT SUGP1 TCF12 TLE4 TNNC2 TP53BP2 U2SURP WBP11 WIPF2 WIPF3

Column: pone.0207771.s009.xlsx-string_interactions-Unnamed_1
Genes (52): ACE ACTG2 ANK1 BIN2 CNGB1 CSPG4 CWC22 CYCS DDX10 DDX17 DHX9 DLG1 DNAJC10 EEF1A2 EP300 HNRNPL HNRNPR HPGDS HSPA4 HSPA8 IGFBP5 MITF MUC1 MUC19 MUC7 NFKB1 NOP58 NUP54 P4HA1 PARD3 PER1 PKD1 PLCE1 POLR2A PPIG PPM1B PPP1CB RBM25 RTF1 SF3A2 SMARCA5 SRRM1 SRRM2 SRRT SUGP1 TFG TNNC2 TPM1 TXLNA U2SURP WBP11 WIPF2
